Gene lists read by software from the paper's tables and supplementary files (Rummagene). Names were converted to human gene symbols, whatever the organism studied; row order is not kept.

Genes (114): CTSL, MMP26, SLC1A3, SORCS3, EPB41L1, NEK5, ZNF16, MACO1, DSC3, RGS8, PPP1R2, KCNJ8, SETBP1, DSP, PTPRM, UBE3D, TTYH2, CDK5RAP2, FLT4, SPATA21, SLC26A3, SDR16C5, OSBPL3, KRT25, GTF3C1, GSG1, COPA, TCF12, MPIG6B, MYH4, GDF3, ASB3, TEAD4, NTRK3, MYOG, TMEM40, PKP1, DNAH3, GPC2, STX7, AAMDC, VAC14, DLG3, CD1B, CARM1, OSBPL8, ATM, ARSB, TM9SF4, OR6Q1, DAPL1, SH3TC1, RANBP6, POLR1C, SAMD15, NEK11, ZZZ3, CELSR1, TRMU, TMED9, SNX33, ITCH, TRAPPC11, L3MBTL2, UBR5, ABCA3, IFT122, LRCH3, CCKBR, VMO1, OR5AN1, DYNC1H1, ARHGEF5, MT1B, AKR1C4, TNR, RASEF, COQ8A, GLRA3, PBLD, BCL2L12, INTS4, SAV1, LINGO2, LGALS1, IGF2BP3, MARCKSL1, OR52E8, IFNGR1, NTRK1, LRP4, MYRIP, POLE, PRICKLE1, SPEN, IQGAP3, ANKRD12, SPMIP3, GOLGA4, PRDM16, SEMA6C, UBA2, RANBP3L, IRGQ, RFX6, HK1, SCN1A, FAM171A1, CALN1, ZNF471, ZER1, KLRG2, CACNG3, FAT2
Column: NIHMS264158-supplement-6.xls-Table_S1-Gene_Name
Caption: (5/124), or splice variants (4/124). Fifty-three missense mutations were predicted to alter protein function17 (**Supplementary Table S1**)

Genes (32): DAPL1, SNX33, ZZZ3, VAC14, NEK11, ITCH, POLR1C, DYNC1H1, ASB3, SDR16C5, AAMDC, UBE3D, VMO1, MMP26, IFT122, OSBPL8, OR6Q1, RFX6, DSC3, GSG1, PRICKLE1, PBLD, FLT4, GTF3C1, NEK5, STX7, GOLGA4, NTRK3, SPEN, ARHGEF5, PPP1R2, IGF2BP3
Column: NIHMS264158-supplement-6.xls-Table_S2-Gene_Name; NIHMS264158-supplement-6.xls-Table_S3-Gene_Name
Caption: (5/124), or splice variants (4/124). Fifty-three missense mutations were predicted to alter protein function17 (**Supplementary Table S1**)

Paper: PMC3074107
